Paper: PMC9251035
Gene lists read by software from the paper's tables and supplementary files (Rummagene). Names were converted to human gene symbols, whatever the organism studied; row order is not kept.

Column: 10668_2022_Article_2535.nxml--Code
Caption: According to Sect. 3.2, the results of implementing this method are presented in Table **9**  Total relations matrixC1C2C3C4C5C6C7C8
Genes (6): C2 C3 C4A C5 C6 C7
